Paper: PMC11701575
Source: Rummagene, which extracts columns of genes from supplementary tables. Genes are given as human symbols even where the study used another organism, and not in the table's order.

Column: gkae1126.nxml-Table_2-Gene1
Genes (7): BOLA2B, GPR75-ASB3, GSN, LRRC75A, MT-ATP6, PDCD4, UCN2

Column: gkae1126.nxml-Table_2-Gene2
Genes (5): ASB3, COL7A1, FOSL2, MT-ATP8, RAB14

Column: gkae1126.nxml-Table_3-Gene_1; gkae1126_supplemental_file.pdf-0-Gene_1
Genes (7): ATP5F1B, GFAP, MT-ATP6, MT-CO3, MT-ND4, MT-ND5, MT-ND6

Column: gkae1126.nxml-Table_3-Gene_2
Genes (6): CLU, MT-ATP6, MT-ATP8, MT-ND4L, MT-ND5, MT-ND6

Column: gkae1126_supplemental_file.pdf-0-Gene_2
Genes (7): CLU, MT-ATP6, MT-ATP8, MT-CO3, MT-ND4L, MT-ND5, MT-ND6
